Gene lists read by software from the paper's tables and supplementary files (Rummagene). Names were converted to human gene symbols, whatever the organism studied; row order is not kept.

Genes (11): IL12B, IL13, LIF, IL10, IL3, IL5, LIFR, IL6, IL7, IL11, IL2
Column: 12958_2024_Article_1304.nxml-Table_3-Target

Paper: PMC11552404
